Gene lists read by software from the paper's tables and supplementary files (Rummagene). Names were converted to human gene symbols, whatever the organism studied; row order is not kept.

Genes (17): ARHGAP26, MYEOV, BRD2, UBE2D3, ZNF503, PDE4D, MID1, SMOX, JUND, PAPPA, PCF11, INO80, EID3, NEDD9, UTP3, HAPSTR1, GDF15
Column: 1476-4598-6-9-S4.xls-Supplemental_Table-Unnamed_2
Caption: 25 transcripts were down-regulated by actinomycin D but up-regulated by both dosages of PCI-2050 (**Additional File 4**)  Additional file 4Selected gene expression data Part II. Probe tilings up-regulated by both doses of PCI-2050 but down-regulated by actinomycin D  Click here for file

Genes (25): INO80, AGFG1, CDK12, ERF, CHD6, RBM12B, TBX3, RSF1, SYNCRIP, UHRF1, BAZ1B, LUC7L, BRD2, PCF11, MLLT10, ARID4B, UTP3, EID3, UPF2, WAPL, PPP1R10, MBD2, ZNF394, SFPQ, UIMC1
Column: 1476-4598-6-9.nxml--Symbol
Caption: to identify functional relationships among the various groupings of transcripts discussed above (Additional File **1**)  Selected transcripts up-regulated by 1.25uM PCI-2050 but down-regulated by 5 ug/ml actinomycin DARID4BEID3ERFMBD2RAP80RSF1TBX3ZNF394BAZ1BBRD2CHD6INOC1MLLT10PPP1R10SAS10UHRF1WAPALCRKRSHRBLUC7LPCF11RBM12BSFPQSYNCRIPUPF2

Genes (67): BCL9L, UBE2D3, MTERF4, MID1, MYEOV, BAZ1B, INO80, UTP3, RUNDC1, MED13L, FOSL2, SIX5, VEZF1, NEDD9, SFPQ, WAPL, ARHGAP26, PHF23, SMOX, EID3, GPN2, PCF11, POLR3F, PAPPA, ERF, PPP1R10, SLC22A3, ZC3H18, PBX1, GADD45B, TAF1D, TBX3, BDNF, RSF1, RLIM, ZNF512B, CENPA, MBD2, SYNCRIP, JUND, PPM1B, UPF2, BCL3, TRMT6, LUC7L, HAPSTR1, ZNF394, CGGBP1, UIMC1, MLLT10, ARF6, PDE4D, CYTH2, ARID4B, ZNF503, GDF15, SHANK2, BRD2, UHRF1, PDE7B, RBM12B, BTG1, RAF1, CDK12, WDR20, CHD6, KIF16B
Column: 1476-4598-6-9-S3.xls-Supplemental_Table-Unnamed_2
Caption: response to 1.25 μM PCI-2050 but down-regulated in response to 5 μg/ml actinomycin D (**Additional File 3**)  Additional file 3Selected gene expression data Part I. Data from all 94 probe tilings showing up-regulation in response to 1.25uM sapphyrin PCI-2050 and down-regulation in response to 5ug/mL actinomycin D  Click here for file

Paper: PMC1784109
